Paper: PMC9404115
Gene lists read by software from the paper's tables and supplementary files (Rummagene). Names were converted to human gene symbols, whatever the organism studied; row order is not kept.

Column: cjc-40-08-763.nxml--Numbered
Caption: 购自世界气象组织的实验测试用标准气体均为以清洁空气为底气的CH4、CO、CO2、N2O、SF6混合标准气体,存储于0.029 m3铝合金钢瓶(Scott-Marrin Co.,美国)中,其摩尔分数见**表1**  系统测试标准气体的摩尔分数C1C2C3C4C5C*WT
Genes (5): C2, C3, C4A, C5, TBXT
